Source: Rummagene, which extracts columns of genes from supplementary tables. Genes are given as human symbols even where the study used another organism, and not in the table's order.

Genes (864): TRIM38, DENND5A, CKMT1B, DHX58, GRHL3, NFIX, PLEKHA4, KREMEN2, RTP4, IL6, ETV7, SLC6A9, GKAP1, HLF, NES, SPATA9, PHACTR1, CRISP3, HK2, LIFR, CCL8, KIRREL2, SERPINE1, KHDRBS3, SYNE2, NRXN3, EXOC3L1, TLR3, NCOA7, WFDC2, WNT10B, ANO9, SOX7, DUSP9, CLDN7, TCHH, ATOH8, TTC39B, TNK1, PKIB, IRF9, PLXNA4, PML, JPH3, CDC42EP5, LAMC2, ITGAX, CRMP1, ARL5B, CLIC2, BCL2L13, MYO7B, SERPING1, ADORA1, MT1A, BIRC3, MCUB, SLC14A1, TNFSF10, CIMAP1B, CXCL16, PSMB10, SSTR5, GIMAP5, KMO, UGT3A2, OVGP1, SLC44A4, NKX3-1, TRIM21, SCIN, TMEM45B, NOD2, KAZN, IFIT3, PCDHGA4, S1PR2, KLF4, TNN, CAPN14, LAP3, PPM1N, AVPR1A, GJB2, GBP4, ADAM19, GIMAP4, TRPV3, CXCL5, PIK3IP1, TRIM22, SYTL1, IL20RA, SPINK1, PRSS36, CEACAM21, ZNF385B, MCEMP1, CD7, IFITM3, RIPOR2, AMN, HEG1, CIITA, STS, CRYGN, CRIP3, CNP, NTRK3, WHRN, RHOJ, SUSD3, BLNK, FGA, TRPC3, GJB3, SMIM22, PRG4, ADRA1B, GALNT15, CDK5R2, STING1, TSPAN18, C7orf25, TRANK1, CEACAM1, UGT1A6, REC8, USP2, APOM, HOXC6, PHACTR3, RXFP4, IL18BP, PARP14, IGFL3, IZUMO1R, BRIP1, ALKAL1, EMILIN1, OPRL1, TMC4, SLC6A17, CXCL1, APOBEC3G, ROR2, SP100, GLRX, FBLN5, ERVMER34-1, OLR1, ANKFN1, LRRC3, SEMA3D, ADRB2, ENPP5, HELB, RCOR2, C1QL4, HCK, PLEKHG7, KCNJ3, GPNMB, TNFAIP3, CGB7, OPTN, GABRB2, ADPRS, CBR3, TMEM26, ACHE, GIMAP6, DDX60L, TREX1, SYT5, PSG3, PLAUR, FAM135A, CTSH, CACNA1A, PLEKHG1, TRIM25, CD33, HNMT, PPP2R2A, SLCO5A1, PDCD1LG2, FGFR3, LBP, STAT1, IGFLR1, SMIM43, GCNT4, CLIC5, MPZL3, PDE1B, MAN1A1, ADGRF4, GPR160, MYORG, GIPR, IDO1, HLA-E, CD207, PLA2G10, ELFN2, FAM107A, PCDHA9, CDH24, ATP10A, ASMT, OGFR, ILDR2, TYMP, LRRC66, C11orf65, SEMA6B, SPTBN5, FGG, PABIR3, C17orf67, PKD1L3, GJC3, KRT15, MX2, TMEM40, LCP1, TNFRSF1B, N4BP2L1, CCL24, GRIP2, FAM131B, CD300LF, GPR85, GREM2, ZCCHC2, SYPL2, IFI35, MOV10, CARMIL2, ADRA2A, ZBED2, C1orf116, CORO2B, BMP6, SLC15A3, KIF5A, FCHO1, SPON1, ACE2, TNFRSF11B, MAPK4, RGS22, CSF1, CD38, DOCK8, IFI44L, ARHGAP25, ACTN2, DCHS2, SORBS2, SLC4A11, CH25H, FBXO6, KRT80, SCLT1, PCDHB8, IFI6, IL22RA1, TMEM198, ADGRG1, TNS2, B2M, TRIM2, IFIT5, RET, KCNJ8, ZFYVE26, MCOLN3, HPD, FUT6, PDZD7, POU5F1, RTEL1, BEST4, SAMHD1, BATF2, DYNLT1, CLCN1, USP18, DAGLA, EIF2AK2, MAP3K8, MMP13, SSTR1, GIPC3, CFB, CMTR1, CD300C, CASP7, MAPK8IP2, C2, HEY1, CLDN6, CD274, HRH2, FSCN2, NT5C3A, GJB1, ATF3, SYT6, SYK, CIB4, SH3BP1, IFI44, CCDC71L, ITGAL, GBP7, ZG16B, ARHGDIB, PHF11, ANGPTL1, TRABD2A, MYD88, RIGI, IFI16, RTL9, APOL2, CCL5, ELOVL2, THY1, PAX7, RERG, STAC3, CLTRN, PLPPR1, PCDHGB2, TNFSF18, TAP2, TENT5C, ESRRG, CALY, COL28A1, ISM1, NCKAP1L, UBE2QL1, MCIDAS, FYB1, RGCC, BMF, CCND2, PDLIM3, UGT1A8, SLC43A1, NMI, FFAR2, TNFSF13B, KANK4, DNER, NLRC5, GPR180, SERPINF2, LFNG, TIPE3, NMUR2, ZC3HAV1, LPO, TGM2, CHGA, BTC, SH2D3C, HR, GJD3, RUFY4, STARD4, ERAP2, ADGRE2, NUB1, CFTR, ENTPD8, ARL11, IRF7, GRIN3A, SACK1E, TRO, H2BC21, BLZF1, PARP10, NPY1R, HES4, CARD16, MDFI, F12, SSC5D, ALS2CL, CCDC78, UNC5CL, B3GNT6, CDHR5, SECTM1, PSMB9, NEXN, TAGAP, OTOGL, NUPR1, HOXD1, C2orf66, KIF21B, ST14, MARVELD3, VDR, PTPN22, THEMIS2, BEAN1, PTAFR, MDGA1, GBP1, AOC1, PCYOX1L, PCDHB6, ST8SIA5, ISG20, SPDEF, ELOVL7, SUSD4, PLA1A, ELMO1, RCAN2, GNB4, KCNK5, APOBEC3F, DOK7, ADAMTS20, CACNA1C, NEFM, DAPP1, GPR143, PRKD2, DTNA, MASTL, LHFPL4, CHRM1, NFATC4, TIAM1, BIN2, WNT7A, AGT, GJB4, GALNT6, NAV2, OAS2, LRRC4B, TEKT3, AIFM3, ADAM23, CHSY3, AZI2, TBX1, TP63, TNC, TCF4, CACNA1B, SALL4, TOX, ARAP2, NOTUM, LPAR6, KIF25, SP140L, GPSM3, NYNRIN, CLDN23, NSG2, HDX, SHD, ACOT4, OAS1, MATK, SLC30A4, CBLN2, PLEKHG6, NOS2, FAM161A, TAP1, BAAT, C15orf62, CTSL, STAT2, ELN, MX1, IL15RA, NTNG2, SP140, SPACA4, DKK3, CALHM5, DRC1, MAK, PCDH1, BTN3A3, RBM43, CD53, PSMB8, TNFRSF14, SHFL, GBP5, FSTL4, PARD6G, HMOX1, IL3RA, SGK2, LCN2, TRPV4, APOL1, VSTM1, CYP2J2, DYSF, TRIM14, GRHL1, G0S2, MFAP5, STAT5A, ID2, PRR15L, SBK1, SHANK1, LAYN, RPS6KC1, PRSS51, IRF1, PIK3AP1, DAW1, PDE1C, TMEM140, CCR7, LRCH2, JAK2, ICAM1, TRIM50, WARS1, HCAR2, RPS6KA5, TFR2, RAB11FIP4, ZBP1, ATP12A, RSAD2, MLKL, ADGRA1, IRF8, NLRP4, PCGF5, KLRG2, MMP17, BARX1, PRDM6, PPP1R36, BTN3A1, CACNA2D2, PSMA2, IL17RE, FNDC4, CEP57L1, PARP8, NHERF4, GALNTL6, PLAAT4, ARHGEF35, TFPI2, IL4I1, RNF213, LIPA, FUT1, DDX60, CRACR2A, MMRN1, ALOXE3, TDRD7, RIMBP3, PTGIR, HMX1, BPIFA2, DACT1, RASGEF1B, CORO1A, MYL11, ZNF107, GLI3, CABLES1, NDN, VTCN1, PTGER4, OLFML2B, HSPA12B, SLC7A8, CR1L, ANXA8L1, IL12A, PDPK1, BRINP3, GNG2, PREX1, HLA-B, CD6, ZNF488, KPNA5, UBA7, CSF2RB, TFCP2L1, NPY2R, TMEM255B, HTR1B, OVOL2, SLCO4C1, CHRNB4, CD34, ABCB4, XAF1, CAMK2B, AIF1L, RHOU, SWT1, KCNF1, OAF, SIX1, HES1, GBP2, SLC9A4, PF4, KCTD12, CD47, ARHGEF38, CTSO, ACKR4, PLCD4, NBPF4, C1S, GMPR, SLC2A12, PPM1K, AIF1, RASSF5, TOR1B, IFIT2, CXCL3, OASL, XRN1, RAB17, LGALS9, RPH3A, FOXJ1, CASP1, SATB1, HOXB4, PLA2G4B, EPHA1, MPP2, DTX3L, IFIH1, MT2A, NR2E1, PARP9, MEIOC, ENG, ZNF804A, TNNI3, TRAFD1, DNAH2, TTBK1, PNPT1, HACD4, GLUD2, LMX1B, CXCL11, HELZ2, CDX2, APOL6, RHBDL1, DBNDD2, CACNA1I, FXYD6, RIMS2, ABCC12, BCAS1, OAS3, CMPK2, PPL, PLSCR1, TRIM5, ADCY5, RASGRP3, ENDOD1, CNR1, ZNFX1, PIP, DUSP5, SPATA1, IRF2, MCTP1, C1QL1, CGN, HESX1, CXCL8, UBE2L6, BST2, NFE2L3, NAMPT, ZDHHC14, TRIB2, HERC6, KCNJ6, RTN2, SLC60A1, EPSTI1, WASHC4, NTF4, NKAIN1, CDC42BPG, FAIM2, SOD2, EHD4, SPTBN2, GBP3, L3MBTL4, PROC, COXFA4L3, NAT8, DDO, TMEM171, ARHGAP31, HLA-F, SLC25A28, IFNL1, RINL, GIMAP1, CMKLR1, NPM2, MSX1, VIL1, ISG15, SOCS1, PCDHA8, PER2, SSTR2, CCDC136, PSME2, EPCAM, RNF114, CFAP54, LAMP3, PAX2, FREM1, NTN1, RDH12, CLEC7A, SLC6A1, NOS1AP, ZNF620, ELAPOR1, RAB42, ANKRD44, ZNF843, CXCL10, ASPHD2, C20orf141, ZMAT3, KCNK6, PLAAT2, PI4K2B, FYN, SLC17A7, N4BP1, SIGLEC15, IL1RN, SLAMF1, ESRP1, ELOVL3, BATF3, ELFN1, IL16, SAMD9, EFCAB10, PAX4, CX3CL1, ADAMTS15, LAD1, SOCS3, PSMA4, PCDHGB1, CLEC2B, LHX1, C1R, ZNF571, NUDCD1, ATP2C2, ZMYND15, ANKS4B, PRRG2, PATL2, RNF19B, COL2A1, KSR2, APOL4, SEC14L5, KCNQ3, IFI27, TMEM158, MEIG1, ARHGAP9, SLC5A11, VILL, GGTA1, PTPRB, SHH, ACOT11, RHCG, POU3F2, STYK1, SMOC2, HLA-C, MAL2, HERC5, RNASE6, MYO1F, CATSPER1, TRIM69, ATRNL1, HSH2D, TMEM178B, BMERB1, SP110, GALNT3, PMAIP1, PROX1, RAP1GAP, PARP12, IFITM1, OSBPL6, CKMT1A, APOL3, ZEB2, HAND2, SULT2B1, SLC16A1, DENND1C, ANKRD53, GPATCH11, CXCL2, SAMD9L, UNC5A, FGB, GPR176, SLFN5, TNFSF14, PRDM16, TRIM31, TNS1, CAPN12, SCUBE1, DLC1, SH3RF3, ARMCX1, IFIT1, PPP1R16B
Column: ppat.1007634.s014.xlsx-ST4_DGE_ELF1-R8AvIFN6-mock_lfc2-external_gene_name

Paper: PMC6932815 (part 3 of 3)
